Paper: PMC11720657
Gene lists read by software from the paper's tables and supplementary files (Rummagene). Names were converted to human gene symbols, whatever the organism studied; row order is not kept.

Column: ijms-26-00012.nxml-Table_2-Interactor_Name
Genes (20): SPI1, SRF, ERG, OTX2, RELA, MITF, STAT1, PPARG, SNAI2, CEBPA, CEBPB, SOX2, KLF4, POU5F1, CTCF, ESR1, GATA1, RUNX1, AR, MYC

Column: ijms-26-00012.nxml-Table_3-Interactor_Name
Genes (18): METTL3, HNRNPC, WTAP, FMR1, HNRNPK, LIN28A, IGF2BP2, YTHDC1, TARDBP, METTL14, DGCR8, SRSF3, IGF2BP3, DHX9, RBFOX2, TNRC6A, SRSF1, SRSF7
